Paper: PMC10667215
Source: Rummagene, which extracts columns of genes from supplementary tables. Genes are given as human symbols even where the study used another organism, and not in the table's order.

Column: 41598_2023_Article_47371.nxml--Annotated_gene
Caption: We selected a list of **1**  Overview of the genetic variants with effect on alcohol consumption, liver enzymes and gene expressionNUCKS1GCKRGPN1WDPCPACTR1BMSANTD1KLBADH1BTENM2MLXIPLARPC1BBDNFMYBPC3DRD2SLC4A8SCN8ASTAT6KIF26AFTOPMFBP1TNFSF13TCAPMAPTACSS1
Genes (24): ACSS1, ACTR1B, ADH1B, ARPC1B, BDNF, DRD2, FTO, GCKR, GPN1, KIF26A, KLB, MAPT, MLXIPL, MSANTD1, MYBPC3, NUCKS1, PMFBP1, SCN8A, SLC4A8, STAT6, TCAP, TENM2, TNFSF13, WDPCP
